Paper: PMC9942381
Gene lists read by software from the paper's tables and supplementary files (Rummagene). Names were converted to human gene symbols, whatever the organism studied; row order is not kept.

Column: 40164_2023_Article_386.nxml--Regulator
Caption: excision repair cross-complementation group 1 (ERCC1), contributing to the resistance to cisplatin and irradiation [1**3**]  Role of m6A regulator in radiotherapy and immunotherapyMETTL3FTOALKBH5METTL3/14METTL14YTHDF1
Genes (5): ALKBH5, FTO, METTL14, METTL3, YTHDF1

Column: 40164_2023_Article_386.nxml--Target
Genes (27): ABCB1, AKT1, ARHGAP5, ATG5, CBS, CBX8, CDA, DUSP6, E2F8, GLS, JAK2, KEAP1, MYC, NANOG, PARP1, PDK1, PTEN, SEC62, STAT3, TFAP2C, TNFAIP3, TP53, TRIM11, TRIM29, TRIM7, USP1, WIF1
